Paper: PMC2900264
Gene lists read by software from the paper's tables and supplementary files (Rummagene). Names were converted to human gene symbols, whatever the organism studied; row order is not kept.

Column: 1471-2164-11-324.nxml--Symbol
Caption: by gene expression analysis. We found a total of 845 genes similarly and significantly (≥**1**)  List of 66 genes modulated in PSs classified by their functionHLA-DMACDH3HCG4ALCAMKAL1COL6A1CLDN3MINACCNE2TPM1GSNSGEFNRP1GDF15MT1GMT1HMT2AUAP1RAD18MSRB3MMELGALS8MAN1C1STAMBPL1CARSGARSWARSHSPD1YOD1TFPINAV3RLN2PTGER4SEMA3BDUSP6JAG1SYNJ2CLUAPLP2MERTKRIOK3MYCBPMYBL1ID3ID1ELF3FOSKLF2CEBPGELF4ZBTB38KLF5QKIEIF2S1TMC4SLC39A10SLC25A30SLC7A5SLC30A1
Genes (57): UAP1, STAMBPL1, RIOX2, APLP2, DUSP6, FOS, CARS1, KLF5, CEBPG, GDF15, SEMA3B, RAD18, ELF3, MME, HLA-DMA, ID1, TMC4, KLF2, SLC25A30, SLC7A5, HSPD1, ALCAM, SLC39A10, CLU, WARS1, CDH3, MAN1C1, EIF2S1, SYNJ2, MT2A, MT1G, SLC30A1, TPM1, ANOS1, COL6A1, GSN, ZBTB38, ELF4, NAV3, YOD1, LGALS8, NRP1, QKI, CCNE2, RIOK3, CLDN3, ARHGEF26, JAG1, ID3, MT1H, TFPI, PTGER4, MERTK, RLN2, MYCBP, MYBL1, MSRB3
